Paper: PMC8211569
Gene lists read by software from the paper's tables and supplementary files (Rummagene). Names were converted to human gene symbols, whatever the organism studied; row order is not kept.

Column: ganc-12-216.nxml--Gene
Caption: been recognized as a characteristic of cancer. Thus, we undertook a pan-cancer analysis of **1**  Table 1: Ten genes showing similar trend of expression change (either upregulated or downregulated) across all 12 types of cancer, with the two genes differentially expressed (|log2FC| ≥ 1.00) in most of the 12 types of cancer highlighted in redADH1BALDH2ENO1EPM2AGAPDHLDHAMPC1PDHA2PFKFB4PHKG2
Genes (10): PDHA2, LDHA, ALDH2, GAPDH, PHKG2, PFKFB4, EPM2A, ADH1B, MPC1, ENO1
